Paper: PMC7804470
Source: Rummagene, which extracts columns of genes from supplementary tables. Genes are given as human symbols even where the study used another organism, and not in the table's order.

Column: 41598_2020_80861_MOESM1_ESM.docx-0-Code
Caption: detailed information of these predicted active monomers of SWTX was listed in Supplementary Table **S1**  Supplementary Information
Genes (8): BAG6, C6orf47, CD1A, CD1C, CD1D, CLIC1, GPANK1, PRB3
